Source: Rummagene, which extracts columns of genes from supplementary tables. Genes are given as human symbols even where the study used another organism, and not in the table's order.

Genes (7): CSE1L, XPO1, XPO4, XPO5, XPO6, XPO7, XPOT
Column: bsr-39-bsr20190827.nxml--XPO
Caption: databases were used to analyze their mRNA levels. As shown in Figure 1 and **Table 1**  Significantly up-regulated expression in the transcription levels of XPOs between HCC and normal liver tissues (ONCOMINE database)XPO1CSE1LXPOTXPO4XPO5XPO6XPO7

Paper: PMC6702357
